Source: Rummagene, which extracts columns of genes from supplementary tables. Genes are given as human symbols even where the study used another organism, and not in the table's order.

Genes (37): ABCB1, ACE, ACTB, ADRA2C, ADRB1, AHR, ALB, ALOX5, CHRM1, CHRM2, CHRM3, CHRM5, CYP3A4, DPP4, GSK3B, HSD11B1, HSD11B2, HSP90AB1, IL10, NR3C1, NR3C2, PGR, PIK3CG, PPARG, PRSS1, PSIP1, PTGS1, PTGS2, SERPINE1, SHBG, SLC6A2, SLC6A3, SLC6A4, SLCO1B1, TBXA2R, TNF, TRPV1
Column: 3812180.f1.docx-0-Gene_names
Caption: Table S1: information on 37 therapeutic targets in MFXD acting directly on AR  Click here for additional data file

Paper: PMC7267872
